Paper: PMC11958746
Source: Rummagene, which extracts columns of genes from supplementary tables. Genes are given as human symbols even where the study used another organism, and not in the table's order.

Column: 42003_2025_7954_MOESM5_ESM.xlsx-List_of_important_biomolecules-gene
Genes (1009): ABCA4, ABCB4, ABCB6, ABCC10, ABCC11, ABCC4, ABCC9, ABHD15, ABRACL, ACADL, ACADM, ACADVL, ACAT2, ACD, ACIN1, ACKR2, ACTG1, ACTRT3, ACVR1, ACYP2, ADCK2, ADD1, ADGRG6, ADGRL1, ADGRV1, ADSS1, ADTRP, AGAP1, AGPAT4, AHI1, AIMP2, AK2, AK8, AK9, AKAP6, AKR1B15, AKR1D1, AKT2, ALDH1A1, ALDH3A2, ALG8, ALX4, ANAPC5, ANGEL2, ANKFN1, ANKH, ANKMY2, ANKRD13B, ANKRD13D, ANKRD54, ANP32E, ANXA4, ANXA7, ANXA9, AP3M2, APBB2, APH1A, APPBP2, AQP4, ARHGAP19, ARHGAP26, ARHGAP29, ARHGEF38, ARHGEF6, ARID3A, ARID3B, ARID4B, ARMC12, ARMC5, ARMC7, ASXL1, ATG7, ATOH7, ATP13A4, ATP1A1, ATP5PD, ATP6AP2, ATP6V0D1, ATP6V1C1, ATXN10, AURKA, AZIN1, B4GALNT3, BABAM2, BACH2, BAK1, BANF1, BATF, BCL6B, BCLAF1, BCOR, BET1, BICDL1, BLVRB, BRDT, BRPF1, BRPF3, BTC, BTRC, BZW2, CACNA1S, CALCOCO1, CAPN8, CAPZB, CASKIN2, CBFB, CBLC, CCDC12, CCDC13, CCDC47, CCDC7, CCL20, CCM2, CCNL1, CCNL2, CD36, CD9, CDC42BPA, CDH24, CDK2AP2, CDR2L, CEMIP2, CENPL, CENPQ, CENPT, CEP192, CEP41, CEP44, CEP70, CERK, CFH, CHD4, CHD9, CHERP, CHMP3, CHRD, CHRM3, CIAO2B, CISD1, CIT, CLCF1, CLDN6, CLEC19A, CLP1, CNIH3, CNOT7, COBLL1, COG2, COL28A1, COPS7B, COX6B1, CPEB3, CPNE2, CPNE4, CRABP2, CRK, CRKL, CRY2, CSTA, CSTF1, CTCF, CTDNEP1, CTRL, CTSZ, CTU1, CUEDC1, CUX1, CYBRD1, CYP4B1, CYRIB, CYTH3, DAGLB, DARS2, DCAF11, DCAF13, DCAF16, DCAF17, DCK, DDRGK1, DDX17, DDX25, DDX42, DENND2A, DHFR, DHRS13, DIDO1, DIP2B, DIXDC1, DKC1, DLG4, DLX6, DNAH6, DNAH8, DNAJB1, DNMT1, DOLPP1, DPCD, DPH1, DSG3, DST, DUSP10, DUXA, DYNC1H1, DYNC1LI1, DYNC2I2, DYNLL1, DYNLT3, DYRK1A, E2F1, EBNA1BP2, ECD, ECT2, EDC4, EDEM2, EDN1, EDN3, EEF1AKMT1, EFNB1, EFNB2, EFS, EGFR, EHBP1L1, EHD1, EHHADH, EIF1, EIF1AD, EIF2AK1, EIF2AK4, EIF2S2, EIF3H, EIF3L, ELF1, ELOB, ELOVL1, EMD, EML6, EMX1, ENAH, EPHA2, ERAL1, ERAP1, ERAP2, ERG, ERGIC1, ETS1, ETV1, ETV4, ETV7, EXOC2, EXT1, FABP3, FABP5, FAM107B, FAM120AOS, FAM149B1, FAM20A, FAM20B, FAM222B, FAM32A, FAM3A, FAM91A1, FARSB, FASTKD4, FASTKD5, FAXDC2, FBXL8, FBXO25, FBXO8, FDFT1, FEZF1, FGD3, FGD6, FGF11, FGFR2, FGFR4, FGL1, FHIT, FHOD1, FILIP1L, FLCN, FLNA, FLOT2, FLYWCH2, FMO2, FNTA, FOLR3, FOSB, FOSL2, FOXD1, FOXF1, FOXR2, FPGT-TNNI3K, FRMD4B, FRMPD3, FSTL4, FTL, FTSJ3, FUS, FUT8, FZD6, GAB2, GABARAP, GADD45G, GALNT12, GAPVD1, GAREM1, GARRE1, GATA6, GCAT, GDF15, GEN1, GFOD2, GFRA3, GGA1, GGA3, GGPS1, GGT5, GID8, GIT1, GKN2, GLB1, GLS, GNA13, GNAQ, GNL3, GOLGA7, GPA33, GPALPP1, GPD1, GPR160, GPR180, GPR35, GPX3, GRAMD2B, GRB2, GREB1, GRIFIN, GRM8, GSTP1, GTF2H5, H1-0, H2AZ2, H2BC18, HACE1, HAT1, HAVCR2, HCFC1R1, HDAC7, HDDC2, HECTD3, HES1, HHIP, HHIPL2, HID1, HIGD1A, HIVEP1, HMOX2, HNRNPLL, HNRNPUL1, HOOK3, HOXA3, HOXA4, HOXA5, HOXA7, HOXA9, HOXD10, HOXD13, HPCAL1, HPGD, HR, HS2ST1, HS6ST2, HSF4, HSP90AA1, IER5L, IFT27, IFT56, IGF1, IGFBP4, IGFBP5, IGFBP7, IGSF9B, IHH, IKBKB, IKBKG, IL17B, IL1R2, IL20RA, IMPA1, INSIG1, INTS9, IPCEF1, IRX1, ISCU, ISL2, ITGA6, ITGAV, ITPR1, JMJD4, JPH1, JPT1, KAT5, KAT8, KAZALD1, KCNJ15, KCNJ8, KCNMA1, KCTD2, KCTD21, KDELR2, KDM2A, KDM2B, KDM3A, KIAA0319L, KIAA1217, KIF13A, KIF9, KIT, KLC1, KLF13, KLF17, KLF2, KLF4, KLHDC3, KLHL20, KRABD1, KRT15, KRT18, KRT20, KRT6A, KRT6B, KRT7, KRT8, KRT80, KRT86, L2HGDH, LAMA3, LAMC1, LAMP5, LAP3, LBX1, LCORL, LEKR1, LGALS1, LGALS4, LGR5, LHX1, LHX3, LIMCH1, LIMK2, LIPJ, LIPT2, LMBR1, LMBR1L, LNPEP, LONP2, LONRF3, LPO, LRP6, LRRIQ3, LSR, LTV1, LZIC, MACF1, MACROD2, MAFF, MALL, MANF, MAP2, MAP3K10, MAP3K13, MAP3K6, MAPK14, MARCHF5, MAST4, MATCAP1, MCL1, MCRS1, MEA1, MECOM, MED12, MED14, MED26, MED28, MED30, MEIS1, MEST, METAP1D, METTL8, METTL9, MGST2, MIA3, MIB2, MICAL1, MINDY1, MKS1, MLF2, MMAA, MMADHC, MME, MOK, MORF4L2, MORN4, MPP7, MRC2, MRPL18, MRPL58, MRPS21, MRPS25, MRPS31, MRPS7, MSH2, MSH3, MSH6, MT1F, MT1M, MTERF2, MTHFSD, MTMR1, MTMR2, MTMR3, MTX2, MUC13, MUC2, MUC6, MXD1, MYCBP2, MYNN, MYO18A, MYO19, MYO7B, MYRF, N4BP2L2, NAT2, NAV2, NAXE, NCAPG, NCEH1, NCOA7, NCOR1, NECAB3, NECAP2, NECTIN4, NEDD4L, NEK7, NEK8, NEK9, NELFCD, NEUROD6, NIPSNAP3B, NKIRAS1, NKTR, NKX2-1, NLGN2, NLRP1, NMD3, NOL12, NPB, NR1I2, NR2F2, NR3C1, NR4A1, NRL, NSL1, NSUN4, NT5C, NUDT16L1, NUDT6, NUFIP2, NUP37, NUP85, NUTF2, OLFML2A, ONECUT3, OSGEPL1, OSMR, OXR1, P2RY6, P3H2, P4HA3, PACSIN2, PAG1, PAN3, PANX1, PAPSS2, PARD6A, PARP8, PAX3, PAX6, PAX7, PAXIP1, PBRM1, PBX1, PC, PCCA, PCDHB2, PCMTD1, PCSK9, PDE6D, PDE9A, PDGFRL, PDHB, PDP1, PDX1, PDZD7, PEX7, PFKFB1, PHC2, PHC3, PHF23, PIAS1, PIGL, PIGS, PIK3CD, PITPNM1, PIWIL2, PJVK, PKMYT1, PLA2G12B, PLA2G6, PLD3, PLOD1, PMS1, PMS2, PNPLA4, PNRC1, POLA2, POLD4, POLL, POLR2M, POU2AF1, PPIA, PPIL6, PPM1M, PQBP1, PRAG1, PRDX6, PREX1, PRKAA2, PRKAB1, PRKAR1A, PRKCI, PRKRA, PRKRIP1, PROX1, PRPF3, PRPS1, PRR5L, PRRC1, PRUNE1, PSEN2, PSKH1, PSMB10, PSMC4, PSMC5, PTCD1, PTEN, PTMA, PTPN2, PTPN3, PTPN5, PTPRK, PTPRR, PTTG1, PURB, PUS3, PXDN, PXT1, PYCR2, QRFPR, QSOX1, RAB34, RAB35, RAB8A, RAC1, RACGAP1, RAD51B, RANBP10, RANBP3L, RAPGEF3, RAPH1, RB1, RBFOX2, RBM12B, RBM45, RBM4B, RETREG1, REV1, RFC3, RGS22, RIOK2, RIPOR1, RNF103-CHMP3, RNF170, RNF186, RNF213, RNF216, RNF32, RNF34, RNF43, RNF6, RNGTT, RPE, RPIA, RPL22L1, RPL23A, RPP25L, RPRD2, RPS29, RPS6KA5, RPS8, RPUSD4, RTCB, RTF2, RTL6, RUNX2, S100A6, S1PR4, SACK1A, SAMD4A, SAR1A, SART3, SASH1, SBF2, SCAF11, SCAP, SCFD2, SCPEP1, SDAD1, SDE2, SDF2, SEC11A, SEC22C, SEC62, SEH1L, SELENOF, SEMA3C, SEMA5A, SEPTIN10, SERAC1, SERINC2, SERINC5, SERTAD1, SERTAD3, SETD2, SETDB1, SFPQ, SFT2D3, SFXN3, SGSM2, SH3D19, SH3TC2, SIAH2, SIK2, SIX1, SIX4, SKIL, SLC11A2, SLC14A2, SLC16A1, SLC19A3, SLC24A3, SLC25A18, SLC25A19, SLC25A32, SLC26A8, SLC35E1, SLC35F5, SLC38A1, SLC44A3, SLC45A1, SLC5A4, SLC5A9, SLC75A1, SLC7A5, SLC7A8, SLC9A5, SLCO5A1, SLFN11, SLFN5, SMAD6, SMAD9, SMARCC1, SMARCD2, SMC6, SMG6, SMIM19, SMPD2, SMURF2, SNRNP40, SON, SOWAHC, SOX13, SOX14, SOX7, SP3, SPAG1, SPAG5, SPATA21, SPATS2, SPDEF, SPG7, SPINK13, SPNS1, SPNS2, SPTAN1, SPTBN4, SRD5A3, SREBF1, SRF, SRPK1, SRRM2, SRSF6, SRY, SS18L2, ST14, ST3GAL4, ST6GALNAC6, STAT1, STRADA, STUB1, STX4, STX7, STXBP5, SUMO1, SUMO2, SUN2, SUPT4H1, SUPT6H, SUSD6, TAF1A, TAL1, TANGO6, TARS2, TATDN2, TATDN3, TBC1D2, TBC1D22A, TBCE, TBX22, TBX3, TBXT, TCEAL1, TCEAL3, TCEANC, TCP1, TEAD4, TEF, TESC, TF, TFAP2C, TFAP2D, TFB1M, TFB2M, TGOLN2, THADA, THAP1, THAP11, THAP8, THOC6, THPO, THRAP3, TIMM17B, TINAGL1, TINCR, TIPARP, TJP2, TLCD1, TLK1, TM9SF4, TMCC1, TMEM165, TMEM208, TMEM245, TMEM256, TMEM43, TMEM67, TMEM69, TMPRSS4, TNFSF15, TNNI3K, TNRC6A, TNS3, TOB1, TOMM20, TOMM20L, TOR3A, TP53I13, TP53INP2, TP63, TPD52L2, TPM3, TRADD, TRIB1, TRIM11, TRIM2, TRIM6, TRMT11, TRPV2, TSC22D3, TSEN54, TSGA10, TSNAXIP1, TSPAN1, TSPAN13, TSPAN15, TSR1, TTC27, TTC6, TTI1, TUBA1A, TUBA1B, TUBA1C, TUBB3, UBE2E1, UBE2M, UBE2N, UBE2V1, UBL7, UBN2, UBOX5, UBXN2B, UCHL1, UPF2, UQCRH, UROD, USF3, USO1, USP24, USP35, USP42, USP9X, UVSSA, VAMP3, VANGL2, VASN, VDAC2, VDAC3, VLDLR, VOPP1, VPS26C, VPS50, VSNL1, VWA2, WAC, WASF1, WDFY1, WDR12, WDR20, WDR24, WDR26, WDR81, WEE1, WFDC12, WFDC3, WLS, WNT5A, WWC3, WWP2, XDH, XPC, XPNPEP2, YAP1, YPEL4, YTHDF1, ZBTB14, ZBTB17, ZBTB24, ZBTB35, ZBTB37, ZBTB47, ZBTB7B, ZC3H15, ZCCHC17, ZDHHC7, ZFX, ZFYVE16, ZFYVE9, ZMIZ1, ZMIZ2, ZNF143, ZNF16, ZNF254, ZNF267, ZNF322, ZNF354B, ZNF385B, ZNF395, ZNF410, ZNF462, ZNF546, ZNF568, ZNF592, ZNF610, ZNF622, ZNF646, ZNF653, ZNF668, ZNF721, ZNF777, ZNF780A, ZNF780B, ZNF790, ZNF827, ZNF829, ZNF839, ZNRF1, ZSWIM5, ZSWIM7
